Paper: PMC12093757
Gene lists read by software from the paper's tables and supplementary files (Rummagene). Names were converted to human gene symbols, whatever the organism studied; row order is not kept.

Column: 12864_2025_11718_MOESM1_ESM.docx-1-Table_S2_The_primers_used_for_relative_real-time_PCR
Genes (9): BCR CD38 CD3D CD3E CD8A CXCL8 IDO1 LCK ZAP70

Column: 12864_2025_11718_MOESM1_ESM.docx-3-Table_S4_Splenic_differential_expression_genes_DEGs
Genes (419): AADACL3 AARD ABCA10 ABCA6 ABCA9 ABCB1 ABCC3 ABCC9 ABHD3 ABR ACKR2 ADGRG2 ADRB3 AFDN AGFG2 ALAS2 ALDH1L2 ALDH5A1 ALOX5AP AMPH AMZ1 ANGPTL4 ANKS1B ANKS4B ANPEP ANXA1 AP1M2 AP3M2 APLP1 ARHGAP10 ARHGAP9 ARHGEF28 ARHGEF37 ARL4D ARL5C ARSB ASIC1 ASMTL ASPA ATP6V0A4 ATP6V0C ATP6V0E2 AVPI1 B4GALNT1 BAZ2B BDH1 BEX5 BICDL1 BST1 BTD C1QTNF1 C4BPA C5 C5AR2 CA12 CADM2 CAV2 CCDC107 CCDC3 CCDC42 CCPG1 CCR2 CCR3 CCR5 CD1E CD244 CD247 CD274 CD300LB CD300LF CD36 CD3D CD3E CD3G CD5 CD5L CD6 CD72 CD8A CDK5R1 CENPK CENPN CENPP CENPU CENPV CFH CFI CH25H CHODL CKAP4 CLCF1 CLDN11 CLEC4D CLEC4G CLGN CNIH2 CNTLN COCH COL19A1 COL6A5 COMT CP CPB1 CPM CST7 CXCL10 CXCL11 CXCL8 CXCL9 CXCR1 CXCR2 CYGB DAPL1 DBP DEFB1 DENND2D DGAT2 DGKD DGKH DHRS1 DLGAP5 DNAJC3 DOCK5 DPEP2 DSCC1 DTL DYNC2I2 EAF2 ECT2 EDEM3 EEF1A1 ELK1 EMB ENPP1 EOMES EPDR1 ERLEC1 ESCO2 ESM1 ESR2 EXOSC6 FADS6 FAM227B FAM89B FASTKD1 FBP1 FCRL6 FOLR3 FSCN1 FTL G0S2 GABRA2 GALNT10 GALNT14 GALNTL6 GBGT1 GCA GDA GDF11 GNGT2 GNPNAT1 GPC6 GPM6A GPR35 GPR37 GPR55 GPR84 GRAP2 GRIA1 GRIA4 GSTA1 GTF2A1L GZMK GZMM H2BC4 HACD1 HBB HCAR2 HENMT1 HIC1 HP HSD17B14 HSP90B1 HSPA13 HTATSF1 HYAL3 HYDIN IDO1 IFITM1 IL1R2 IL1RN IL20RB IL33 INKA2 ITGAD ITPRIPL1 JAKMIP2 JCHAIN JMJD8 KANK2 KATNAL2 KCNIP3 KCTD2 KIF11 KIR2DS1 KIR3DL2 KIRREL2 KLK1 KLRF1 KLRK1 LAIR1 LARP1B LCK LGALS4 LGALS9 LHFPL3 LIAS LIPG LLGL1 LLPH LMAN1 LRATD1 LRRC32 LRRC36 LRRC70 LVRN LY6D LYZ MACROD2 MAP3K8 MAPT MARCKSL1 MARVELD1 MATK MCEMP1 ME3 MEFV MFSD2A MMP13 MMP9 MNMIP1 MOBP MPV17L MS4A3 MSC MSH5 MSLN MTMR12 MVB12B MYCL MYCT1 MYO5B MZB1 NBEAL2 NCALD NFE2 NFIL3 NGLY1 NIPAL2 NPTX1 NQO1 NRM NRN1 NUCB2 NUF2 NUPR2 OCIAD2 OLFM4 OLFML2B OLR1 ORAI2 OSBP2 OSCAR P2RX1 P2RY11 PALM3 PAMR1 PCDH1 PCLO PCNX2 PDLIM1 PHACTR1 PINLYP PLK4 PLSCR4 POMC PPP1R1B PPP2R2B PRDM16 PRKCH PROC PRR5 PRSS23 PSTPIP2 PTGR1 PTPN5 PTPRCAP PTX3 PYGM RAB37 RAB3IP RADX RAPGEF2 RARRES1 RASL10B RASL11A RASSF4 RBBP8 RERGL RETN RFESD RFLNB RFTN2 RHOD RIDA RND2 ROPN1 RPL15 RPL23A RSAD2 RTL8C RTP4 RUMY1 RWDD3 S100A12 S100A8 S100A9 S1PR5 SCAMP5 SCG5 SCN7A SCTR SDSL SELENOM SELENOW SELP SERPINB4 SERPINI1 SESN2 SFRP2 SH2D2A SH3BP1 SH3BP2 SH3GL2 SHCBP1 SKAP1 SLA2 SLC13A3 SLC17A9 SLC25A24 SLC26A2 SLC28A3 SLC46A1 SLC66A3 SMIM33 SMPDL3A SNX10 SNX20 SORD SPDL1 SPINT1 SPIRE2 SPMAP2 SRL SRM STEAP4 STYK1 SUGCT SULF1 SULT1B1 SV2A SYNGR1 SYT1 TARP TCF23 TCF7 TCIM TCN1 TEX30 TF TFPI2 TFR2 THBS4 THOC7 TLCD4 TMC4 TMC7 TMEM145 TMEM14A TMEM252 TMEM37 TNFAIP6 TNFSF4 TOP2A TOX TOX2 TP53I3 TRAT1 TREM1 TRERF1 TRIM34 TSKU TTK TUBB4A TXN UPP1 USP18 VCAN VIP VIPR2 VSTM1 WARS1 XPNPEP2 ZAP70 ZC2HC1A ZDHHC2 ZFTRAF1 ZNF23 ZNF584
